Paper: PMC12419643
Source: Rummagene, which extracts columns of genes from supplementary tables. Genes are given as human symbols even where the study used another organism, and not in the table's order.

Column: pgen.1011470.s012.docx-0-Gene_Symbol
Genes (5): MANF, NFRKB, TEX264, FAT3, GRM2
